Paper: PMC12756254
Source: Rummagene, which extracts columns of genes from supplementary tables. Genes are given as human symbols even where the study used another organism, and not in the table's order.

Column: 41598_2025_28510_MOESM1_ESM.csv--label
Genes (620): ABCA6, ABCA9, ABCC3, ABTB3, ACKR2, ACSF2, ADA2, ADAM23, ADAM8, ADAMTS17, ADAMTS3, ADAMTSL5, ADCY7, ADGRB2, ADGRL2, ADORA1, ADPRH, ADRA1B, ADTRP, AGMO, AHNAK2, AKAP3, AMOT, ANK2, ANKRD18B, ANKRD33, ANKRD55, ANO1, ANPEP, ANTXR1, ANXA6, APOB, APOBEC3G, AQP1, AR, ARFGEF3, ARHGAP20, ARHGAP22, ARHGEF10L, ARHGEF5, ARHGEF6, ARID5B, ARMCX2, ASIC1, ASS1, ATP2A3, ATP8B3, ATRNL1, B4GALNT4, BAG2, BAIAP2L1, BCAN, BEGAIN, BEX1, BEX5, BGN, BHMT2, BIRC3, BMPR1A, C1orf226, C2CD4A, C3, CA4, CACNG6, CACNG7, CALHM5, CAMK2N1, CAMK4, CAP2, CAPN5, CARD11, CARD9, CCDC102B, CCDC141, CCDC68, CCDC69, CCDC85A, CCL20, CCL21, CCL5, CCNA1, CCR10, CD101, CD109, CD177, CD38, CD74, CDCP1, CDH24, CDH4, CDK14, CERKL, CETP, CFI, CHMP4C, CHN2, CHPF, CHRD, CHRFAM7A, CHRNE, CHST1, CHST11, CHST2, CLEC11A, CLEC4M, CLIC2, CLIC3, CLMP, COL14A1, COL5A1, COL6A1, COL6A2, COL7A1, COPZ2, CPA3, CRABP2, CREG2, CRISPLD2, CRLF1, CSF2, CSMD3, CSPG4, CSRNP3, CST1, CST4, CTLA4, CXCL1, CXCL12, CXCL2, CXCL3, CXCL5, CXCL6, CXCL8, CYB5R2, CYBRD1, CYP2S1, DACT3, DEF6, DENND2A, DENND2C, DEPDC7, DHH, DIXDC1, DLGAP1, DMRTA1, DNAJC12, DNER, DNM1, DOC2B, DOCK11, DOK6, DPYSL3, DRC11, DSC3, DSG2, DUSP23, DYNC2H1, DYRK4, DZIP1L, EBF3, ECM1, EDNRB, EEF1A2, EGFR, EHBP1L1, EHD3, ELAPOR1, ELFN1, ELFN2, ELN, ELOVL4, EMILIN1, ENKUR, ENOX1, EPB41L4B, EPHA4, EPHB6, EPN3, ERAP2, ERBB2, ESX1, EVI2B, EYA1, FAM110B, FAM124B, FAM131B, FAM167A, FAM167B, FAM169A, FAM20C, FAM241B, FANK1, FAT1, FBLL1, FBN1, FBXL16, FBXO32, FBXO41, FCGR2A, FCRLB, FGF1, FGF14, FHOD3, FMOD, FOXP2, FRAS1, FSTL5, FUT8, FZD2, FZD8, GABRQ, GALNT12, GALNT16, GAREM2, GBP4, GDAP1, GEM, GFPT2, GFRA1, GGTA1, GJB3, GLI2, GLI3, GLIPR1, GNAZ, GNB3, GPAT2, GPR153, GPR162, GPR37, GPR39, GRB14, GREB1L, GREM1, GRIK4, GSDMC, GUCY1A1, GUCY1A2, HACD4, HES7, HIVEP3, HLA-DPA1, HLA-DPB1, HMCN1, HOMER1, HOPX, HOXB9, HRH2, HSPA12A, HSPB6, HSPB8, HTR1D, HTRA1, HTRA3, ICAM5, IFI27L2, IGDCC4, IGF2BP3, IGFBP1, IGFBP3, IGFBP5, IGFBP6, IGSF1, IL12RB1, IL17RD, IL1A, IL2RG, INTS6L, IPCEF1, IQSEC2, IRS1, ITGA10, ITGA4, ITGBL1, JAK3, JHY, KAZN, KCND3, KCNG1, KCNJ12, KCNJ6, KCNK12, KCNMA1, KCNN1, KCNN4, KIAA1755, KIF26A, KLF8, KLHL6, KRT19, L1CAM, LAMA3, LAMC2, LBX2, LCN15, LDAF1, LDOC1, LGR4, LHX6, LIF, LINGO1, LIPG, LOC128966744, LOXL1, LPAR2, LPCAT2, LRP1, LRRC17, LRRC4B, LRRN4CL, LTBP2, LTF, LTK, LURAP1, MAF, MAGI2, MAP1A, MARCHF4, MARK1, MATN3, MBNL3, MBOAT2, MCTP2, MDGA1, MECOM, MEIS1, MELTF, MFAP3L, MFAP5, MGARP, MGAT4A, MGAT5B, MKRN3, MLPH, MME, MMP2, MMP28, MOCOS, MPP4, MPP7, MPZL2, MRC2, MRGPRF, MRGPRX3, MRGPRX4, MTMR11, MUC2, MYEOV, MYO7A, MYO7B, MYRF, N4BP2L1, NAALADL1, NCF2, NDN, NDNF, NEBL, NECTIN4, NEURL1B, NGEF, NIPAL1, NKX2-5, NKX3-1, NLGN1, NLGN3, NOG, NOS1AP, NPR2, NPTX2, NRCAM, NRG3, NRIP3, NRXN3, NTM, NTNG1, NTSR1, NUDT11, NUPR1, NYNRIN, OBSCN, OLFML2B, OMG, OSR1, P2RX5, P2RY2, P3H3, PAK1, PALM3, PAMR1, PARD6G, PARP15, PARP8, PAX8, PCDH1, PCDH10, PCDH18, PCLO, PCNX2, PCOLCE, PCSK1, PDE1C, PDE6G, PDGFRL, PDK3, PGM5, PIM1, PINLYP, PITX2, PKP1, PKP3, PLAAT1, PLAU, PLBD1, PLCB2, PLCL1, PLEK2, PLIN4, PLPP4, PLXNA4, PMEPA1, PNMA2, PODN, PODXL2, POPDC1, POPDC3, POSTN, PRDM5, PROX1, PRR15, PRR5L, PRRG4, PRRX1, PRSS2, PRSS21, PRSS3, PSG1, PSG4, PTGIR, PTK2B, PTPN6, PTPRD, PTPRG, PTPRJ, PTPRS, PTPRU, PXYLP1, RAMP1, RARB, RBM24, RBP1, REC8, RGL3, RGMA, RGS10, RGS5, RGS9, RIMS3, RIPK3, RIPK4, RNASE1, RNASEL, RNF135, RNF182, RNF212, ROBO1, RPS6KA6, RRAD, RUNDC3B, S100A4, SCARA3, SCN3A, SCN8A, SCNN1G, SCUBE1, SCUBE3, SDC1, SDR42E1, SELENOP, SELP, SEMA3C, SEMA6A, SEMA6C, SEMA7A, SERP2, SERPINE2, SERPINI1, SERTAD4, SETBP1, SFN, SFRP1, SH2D1B, SH3RF2, SHANK1, SHC3, SIGLEC15, SIRPB2, SLAIN1, SLC16A7, SLC16A9, SLC22A31, SLC38A4, SLC39A8, SLC41A2, SLC52A1, SLC6A15, SLC6A17, SLC8A3, SLC9A9, SLCO2A1, SLCO2B1, SMARCD3, SNPH, SOCS3, SORBS2, SORL1, SOX30, SOX8, SPATA13, SPESP1, SPOCK1, SPON1, SPRED3, SRC, SRPX2, ST8SIA6, STAC, STAT6, STMN3, STON1, STON2, STOX2, STUM, STXBP6, SULF1, SUSD5, SYNGR1, SYT14, SYT5, SYT7, TBC1D2, TBX2, TC2N, TCF7, TDRD9, TEAD3, TENM4, TENT5B, TERT, TFAP2E, TFEC, TFF3, TGFBI, THRB, TIAM1, TLE2, TLR6, TMC8, TMEM100, TMEM156, TMEM158, TMEM163, TMEM191B, TMEM200A, TMEM200B, TMEM236, TMEM252, TMEM37, TMEM45A, TMEM59L, TMEM8B, TMSB15A, TNC, TNF, TNNT1, TNXB, TOM1L1, TOX3, TRERF1, TRIM6, TRIML2, TRMT9B, TRNP1, TRPC1, TSHZ2, TSPAN7, TTLL7, TTYH2, TUSC1, TWIST2, TYRO3, ULBP1, UNC13D, UNC80, VAMP8, VASH1, VAT1L, VDR, VEPH1, VSIG2, VSTM1, VSTM2L, WHRN, WNT5A, WNT5B, WNT7B, XIRP2, ZCCHC24, ZIK1, ZNF114, ZNF334, ZNF366, ZNF385D, ZNF469, ZNF516, ZNF641, ZNF703, ZNF711, ZNF717, ZSCAN12, ZYG11A
